Paper: PMC9669076
Gene lists read by software from the paper's tables and supplementary files (Rummagene). Names were converted to human gene symbols, whatever the organism studied; row order is not kept.

Column: fcvm-09-1000578.nxml--Unnamed_0
Caption: DUOXA1/2 subunit, and amino-terminal transmembrane structural domain with the peroxidase-like structural domain (8, 9). **Table 1**  Introduction to the composition, localization and related functions of NADPH oxidaseNOX1NOX2NOX3NOX4NOX5
Genes (5): CYBB, NOX1, NOX3, NOX4, NOX5
